Paper: PMC11268219
Source: Rummagene, which extracts columns of genes from supplementary tables. Genes are given as human symbols even where the study used another organism, and not in the table's order.

Column: KADI_13_2381262.nxml-Table_1-Gene
Genes (5): DLK1 DUSP14 FABP4 LPL TRIM8
